Source: Rummagene, which extracts columns of genes from supplementary tables. Genes are given as human symbols even where the study used another organism, and not in the table's order.

Genes (5): PRTN3 GTF3A LNP1 JUN PAX6
Column: pone.0097902.s001.docx-4-Sub-network
Caption: Also the lesion depth with sagittal brain sections is examined (see Fig. S1 in **File S1**)  Combined supporting information file containing the following: Method S1. Dynamic model of the wound healing-related cellular PPI network. Method S2. Interaction parameter identification using the time series microarray data. Method S3. Determination of significant interaction pairs. Table S1. RNA QA/QC information. Table S2. The significantly enriched pathways in group A. Table S3. The significantly enriched pathways in group P. Table S4. The significantly enriched pathways in group N. Table S5. ZFIN symbols of nodes in the sub-networks. Figure S1. The wrapped needle and the sagittal brain sections after injury. Figure S2. 3D image of blood vessels and proliferating cells during regeneration. Figure S3A. The published time course microarray data for validation. Figure S3B. The published time course microarray data for validation. Figure S4. Examples of the over-represented pathways enriched by proteins from group A and involved in the acute inflammation and immune response during the wound healing process. Figure S5. Examples of the over-represented pathways enriched by proteins from group P and positively correlated with ZMI. Figure S6. Examples of the over-represented pathways enriched by proteins from group N and negatively correlated with ZMI.(DOCX)  Click here for additional data file

Paper: PMC4057083
